Paper: PMC9788189
Source: Rummagene, which extracts columns of genes from supplementary tables. Genes are given as human symbols even where the study used another organism, and not in the table's order.

Column: molecules-27-08969.pdf-1-Unnamed_0
Genes (8): C12orf57 C2 C3 C4A C5 C6 C7 C9
